Paper: PMC12469278
Source: Rummagene, which extracts columns of genes from supplementary tables. Genes are given as human symbols even where the study used another organism, and not in the table's order.

Column: ijms-26-08758.nxml-Table_2-Gen
Genes (10): AR, EIF4E, FOXA1, HSP90AA1, MAPK1, MDM2, MTOR, NCOR1, SPOP, TP53

Column: ijms-26-08758.nxml-Table_3-Gene_Name
Genes (15): AR, CYP17A1, EIF4E, FOXA1, FOXO1, HSP90AA1, MAPK1, MDM2, MTOR, NCOR1, NKX3-1, SPOP, SRD5A2, TMPRSS2, TP53
